Paper: PMC6211045
Source: Rummagene, which extracts columns of genes from supplementary tables. Genes are given as human symbols even where the study used another organism, and not in the table's order.

Column: cancers-10-00361.nxml--Gene
Caption: (6%, 3/52) in the affected women in both groups (Figure 1 and Figure 2, **Table 3**)  Syndromes associated with the pathogenic variants detectedBRCA1BRCA2PDE11AATMERCC3FANCILIG4MSR1ATRCHEK2FANCBFANCCFANCFFANCLFANCMMLH1NBNPOLHPTENRAD51CRECQL4SDHBWRN
Genes (23): FANCF, FANCC, RECQL4, RAD51C, NBN, MLH1, FANCL, BRCA2, BRCA1, ERCC3, FANCM, FANCI, FANCB, PDE11A, ATR, SDHB, LIG4, CHEK2, ATM, WRN, PTEN, POLH, MSR1
